Paper: PMC9150850
Source: Rummagene, which extracts columns of genes from supplementary tables. Genes are given as human symbols even where the study used another organism, and not in the table's order.

Column: DataSheet2.docx-1-Common_name
Caption: Click here for additional data file
Genes (33): ABCB1 APP BACE1 BCL2 CA1 CA12 CA2 CA3 CA4 CA5A CA5B CA6 CYP19A1 CYP1B1 DYRK1A EIF4A1 FUT4 FUT7 KCNH2 KLK1 KLK2 MAPK14 MAPT MET MMP14 PGD PTGS1 SQLE SRD5A1 ST3GAL3 STAT1 TDP1 TERT
